Paper: PMC10694670
Gene lists read by software from the paper's tables and supplementary files (Rummagene). Names were converted to human gene symbols, whatever the organism studied; row order is not kept.

Column: mmc2.xlsx-Sheet1-Unnamed_1
Caption: and TIGITmedium, and 0 differentially expressed only in TIGITmedium (Figures 2A, S8B, and S8C; **Table S1**)  Table S1. Heatmap of differentially expressed NK cell genes, related to Figure 2
Genes (112): ACE2, ACVR2A, ATF3, B3GAT1, BACH2, BATF3, BIRC5, BNIP3, CCL1, CCL3L3, CCL4L2, CCNA2, CCR4, CCR7, CCR8, CD22, CD276, CD300A, CD300C, CD300LB, CD33, CD4, CD44, CD59, CD6, CD84, CD9, CIP2A, CLEC12A, CLEC12B, CLEC1B, CTLA4, CTSH, CXCR2, CXCR3, CXCR4, DLL1, DUOX2, EGR1, ENPP1, FCRL3, FCRL6, FPR1, FPR2, GBE1, GDF15, GPR55, GSN, HLA-DOA, HLA-DQA1, HLA-DQA2, HLA-DRA, HLX, ICAM4, IFITM10, IKZF3, IL10, IL12A, IL18, IL19, IL1R1, IL1RN, IL26, IL2RA, IL4I1, IRS1, ITGA5, ITGAD, ITGAX, JAG2, JAML, KIR2DL4, KLRG1, LAG3, LEF1, LGALS9B, LGALS9C, LIF, LILRA2, LILRB3, LTBR, MELK, MMP14, MMRN1, MYB, MYBL2, MYOM2, P2RY1, PECAM1, PERP, PTPN3, S100A9, S100B, S1PR5, SERPINA1, SIGLEC6, SLAMF8, SPINK2, SRC, TCF19, TCF7, TIGIT, TIMP1, TLR2, TNFRSF18, TNFRSF8, TNFRSF9, ULBP1, XCL1, XCL2, ZEB2, ZNF683
